Gene lists read by software from the paper's tables and supplementary files (Rummagene). Names were converted to human gene symbols, whatever the organism studied; row order is not kept.

Genes (17): ALLC, ANLN, C1orf198, CAV1, CTTN, CYSLTR2, DRD3, EGF, GFI1B, GLT8D2, GRB14, NECAB1, PMPCB, RANBP3L, RGS10, SLC24A3, SYTL4
Column: Table_3.docx-0-Genes
Caption: The association between CD247 expression and lung function was respectively determined in the GSE**3**  Click here for additional data file

Paper: PMC8645971 (part 3 of 3)
